Paper: PMC12693071
Gene lists read by software from the paper's tables and supplementary files (Rummagene). Names were converted to human gene symbols, whatever the organism studied; row order is not kept.

Column: NIHMS2120882-supplement-2.xlsx-Sheet1-Recurrent_DP-specific_amplified_genes
Genes (1807): ARMH1, PDE1B, SPATA32, FAR2, CDK5RAP3, INHBE, COL11A1, DHX58, VPS52, MBD6, YBX3, CAVIN1, RIMKLB, KLHL27, CISD3, GFI1, TSHB, NBPF6, EIF2AK3, HLA-DPB1, CPSF6, CHI3L2, H1-4, HLF, TCF7L1, ANGPTL3, UTP18, GLS2, PPP1R12A, FBXO47, KRT74, CCT6A, INTS15, CCL4, MTIF2, CCDC30, NRP2, PPP1R1A, DDX5, LRRIQ3, FKBP7, ARID2, MYF5, CIBAR1, NACA, PTPN18, POLR3GL, NPBWR1, GSDMB, CTTNBP2NL, NASP, EPHX4, NBPF4, SNRPF, PSMB2, KRT25, SLC39A7, PTCH2, TMTC3, DBX2, DUSP28, KCNH4, NPPB, TWIST1, OR6C74, MTF1, SDC3, SPMIP4, H1-1, KRT23, CC2D1B, LPAR3, NAPEPLD, MIEN1, CCDC91, HOXC4, H4C1, CHPT1, C1orf162, HIGD1B, RAC1, NPC1L1, MYBPHL, PSMA2, RAB42, PTP4A2, TBX21, NDUFA3, KCMF1, PCTP, C1orf185, SINHCAF, RPS26, FLOT1, TNS4, SF3A3, HOXC8, LRP1, DNAJB2, ADD2, THRAP3, TESPA1, TOM1L1, CCL7, TFAP2E, TAFA3, DBT, UQCRH, CYCS, TUBG1, OXR1, TMEM150A, BZW2, YKT6, TMEM101, CYP2J2, GAST, TTC31, MNX1, TNRC18, FAM186A, AUP1, RDH16, P3H1, KLHL10, TAF13, MED1, H2AC19, ZNHIT6, SPMAP1, NABP2, SLC22A15, FRRS1, DRAM2, CLDND2, MACF1, RAB3IP, DENND2D, MMADHC, MEIOC, GNGT2, ZNF644, CA8, SNX10, KRT9, HDGFL1, TTLL7, CBX3, C2orf81, PFKP, SNRPA, ARHGAP23, NOL12, ZNF706, SLC61A1, KERA, PGAM2, SLC25A39, WBP1, RPL23, SFTPB, IKZF3, CTAGE15, ELOVL1, MPP3, MYL4, CNP, ATP5MC2, BLOC1S1, HLA-DPA1, TRIL, CDC14C, RPL41, SPDYE1, TXNDC12, IL7, CFB, MPIG6B, TWF1, WHR1, SHMT2, BMP8A, FCGR3A, TMEM100, CCDC28B, MNMIP1, BAGE3, HPCA, ACBD4, FAF1, SLC16A7, CNPY2, CYP4B1, TSLIG1, C1orf146, AIRIM, H2AC6, TRABD2B, PYM1, PRKACB, FKBP9, GSTM4, DNAJC14, EID2B, H1-6, CDCA8, DYRK2, FNDC5, LY96, BHLHE22, CWC25, GPSM2, PTH2, RPL5, ZFC3H1, GPR19, PSPH, TSPAN31, C7orf25, SCMH1, EPN3, ZC2HC1A, C2orf68, ETV1, OXCT2, GNAT2, GPX7, GKN2, LFNG, ZRANB2, COA5, ADGRL4, MRPL27, MTLN, GLMN, GXYLT1, TGFA, CCDC7, PSENEN, EXTL2, TADA1, POMGNT1, ABCD3, YTHDF1, POLD2, ZYG11B, TSPAN1, POTEH, SMUG1, BCAS2, KRTAP16-1, TUT4, GNS, CLSPN, HUS1, TASOR2, UQCC4, LRRC8D, FAABTP, ZBTB12, NUDCD3, ERCC1, STAT5A, HFM1, SORT1, AEBP1, GMEB1, MAP2K1, ADPRS, DBNL, CACHD1, SEMA4F, TAP2, SLC25A32, H4C8, COASY, VAV3, ALMS1, H3C3, SLC4A5, SCP2, SFXN5, H2AC15, ZC3H11D, NME1, BCL2L15, MKNK1, PELI1, AAAS, EIF3B, C1D, LOXL3, GCLM, VAX2, WIPF2, CDK12, ACYP2, DENND2C, ARPC5, RNF41, EPB41, M1AP, AHR, MPHOSPH10, KPNA6, HDAC9, PHTF1, YAE1, CHST12, AEBP2, TRIP6, GGA1, CYB561D1, IFT25, NPEPPS, PITRM1, PGM1, SNX8, COL24A1, ADGRL2, TTF2, KCNS2, C1orf210, KRT15, PRR15, NME2, UBE2Z, SYT6, C1QL1, GPRC5A, BRINP3, EIF1, AKR1C8, NTS, CHCHD2, STK40, PCYOX1, LRRIQ1, MGAT4C, FMNL1, NEUROD2, SPRYD3, LANCL2, DIRAS3, EPOP, HSPA1B, PPCS, KITLG, HSPA1A, HTRA2, PENK, TFAP2A, GDAP2, MBTD1, STX6, TEKT2, ZEB2, C2, OLFM3, ANKRD52, BTBD19, CYP4X1, LRRCC1, ATP5IF1, EEF1AKMT3, ANKRD13C, MRPL19, LSM12, PPM1J, LYZL1, FAM20C, NOD1, RTN4, CD8A, C1orf87, OGDH, AMZ1, RHEBL1, LRRC7, SPR, SPOCD1, RTCA, DMRTB1, BCAT1, KIF2C, PGAP3, HLA-DQB1, LRRC59, MED24, RSPO2, CEBPD, PKD1L1, TBX20, ELMO1, COPZ1, KRT76, CUTA, WDR54, POU5F1B, TNNI3K, PPT1, BPGM, UBE2U, PPP1R15A, JAZF1, IQCE, RBM15, APOLD1, ABHD16A, CCZ1B, KRTAP17-1, CTAGE6, YTHDF2, DDX20, CCL4L2, MYL6, DYNLT4, FNBP1L, RSPH10B, ATRAID, SPATA20, NCR3, ZFYVE9, NEU1, TTLL6, PCGF2, ZNF853, PCGF1, TMED5, AP2S1, KIF18B, DUSP3, PTPRQ, SVBP, AVPR1A, SASS6, PAN2, CFAP144, TUG1, ARHGAP9, NAB2, MMD2, SLC16A4, DUSP16, OTX1, ACTR6, DMAP1, SRSF2, IL26, MIGA1, SP7, H2AC20, KRT28, ZMYM6, RGS2, CHMP4C, CCL3, H2AC17, PFDN6, BCAR3, TUBA1A, AK2, RARA, RPIA, CLDN19, ZNF638, SPTBN1, SPATA6, ST6GALNAC3, TMEM53, TMEM69, WDR3, HS2ST1, DDAH1, CCDC126, CHODL, KCNJ2, HECTD3, DMBX1, RNF103-CHMP3, RIMS2, SLC44A5, SLC29A4, RASSF3, ZNF740, B3GALT6, COL1A1, CALCOCO2, ZMPSTE24, ZHX1, H4C3, CNTN1, AGO1, GSDMA, OTOGL, TSEN15, MAP3K14, RAB5B, CSRP2, NUDT4, ID4, AGO4, VARS2, TTC39A, KRT13, TSPAN2, TAPBP, CYP26B1, MYCBP, GTF2H4, CYP7B1, WNT9B, SLC30A7, ARRDC4, PLA2G2D, MRPS11, STAC3, DEPDC1, DENND5B, STIL, AKNAD1, RNF220, PPIA, PLGLB2, ABI3, H3C11, H2BC3, DOK1, ASB16, RSAD1, CCDC85A, DLX6, CCDC163, HEBP1, CCL11, COL11A2, HAP1, TAC4, HLA-DOA, PAX8, AGL, OVGP1, RHOC, EEPD1, NRDC, C8orf34, NEUROD4, PRRC2A, S1PR1, RESF1, MLLT6, NHSL3, H2AC4, NDC1, MEAF6, EFTUD2, CD53, XYLT2, CD164L2, KRT222, HOXA10-HOXA9, KIAA0319L, SLC35D1, POM121L12, MRPL13, MIER1, BHLHE40, ATG4C, M6PR, ATPAF1, BRDT, DDX11, COQ10A, LEPROT, METTL25, SRSF10, LSM5, COMMD1, TCF19, ROR1, NUPR2, DDR1, PPHLN1, HENMT1, FAM220A, AGBL4, VAMP8, NXPH1, CAPS2, FBXL18, MCOLN3, B3GALT4, DCTN2, HOXA9, DIO1, TMEM196, SHISAL2A, HOXB9, SPAG9, TBKBP1, TNFAIP6, TRMT13, HOXC10, HPCAL1, HYCC1, GRIP1, H4C14, FYB2, KRT39, LGR5, THAP2, EPC1, CDCP2, SLC4A1, GPATCH8, COX6B1, NFKBIL1, CARD11, GIP, GALNT13, LY6G6C, TTLL4, PDGFA, EMC2, EIF3I, SPOP, PPIE, DCD, UNK, THAP7, PHC1, VEZF1, MAP3K6, TPM3, PLAG1, TIMELESS, MEOX1, INPP5B, ZIC4, TRAM1, PABPC1, GGT1, RAPGEFL1, BRAT1, TGOLN2, PATJ, EEF1B2, BEST4, MSRB3, TTC4, DNAAF10, TMEM140, CCL18, OS9, TSPAN13, FGF13, RBMS2, BBS10, DAXX, PTPRR, RGPD5, ERI3, MAGOH, LASP1NB, MYG1, TOMM7, DXO, LRRC39, HEXIM1, ITGA2B, PNMT, IGSF3, VOPP1, GPR88, SAMD13, NKIRAS2, ATP5MC1, WLS, ZYG11A, E2F7, BTBD8, RAD54L, R3HDM2, NXPH4, AMY2A, AMPD1, SMARCC2, SPRED2, TAP1, HOXA4, KBTBD2, DNTTIP2, NMT1, MAGI3, CTHRC1, COX17, LASP1, WASF2, H1-2, CFAP57, MIP, ORMDL3, NFIA, C1orf52, FBXL14, DPY19L2, TMTC1, ZNF385C, MTBP, CREBL2, CZIB, AAK1, HLA-DMB, PDE1C, OMA1, ZBTB22, SOX2, NT5C1A, KYAT3, OR6C65, CALML5, SRSF4, AK4, HIGD1C, SMYD1, SYCP1, FCN3, SPANXA2, LRRTM1, RNF144B, PRKAA2, NOCT, FKBP10, RHD, PRDX1, MAP7D1, EPS8L3, B4GALNT2, FOXI3, CHCHD5, OR6C2, ZBTB18, MAB21L3, AMPD2, ASB13, UBE2H, LIN7A, TRNAU1AP, MAN1A2, FUBP1, RBBP4, B3GALT2, MOS, OR6C1, MAFK, CHD2, ZPBP2, VMP1, HOXC11, PLEKHO1, OSBPL8, CCDC138, CCDC59, CBX5, RGPD1, ATP5PB, GRB7, SCAF11, HLA-DQB2, MLX, AGAP2, MOGS, SMAP2, CMPK1, DLGAP3, PPP1R1B, CSNK2B, POLR2I, SP8, ACSS3, CCR10, AIMP2, CEP41, CS, RLF, GNG12, THRA, RALA, TUBG2, GJC1, H4C13, NCF1, FAM76A, SLC2A3, OPRK1, NAGLU, CSMD2, TMBIM4, ATXN7L3B, DGKA, KRT20, MCEE, NDUFB9, SSX2IP, TEX38, RAB11FIP5, OR4F5, LY6G6F, PSMB9, ASPRV1, LRRC3C, RNF11, H3C13, NSUN4, FBXO48, DYSF, CHTOP, AXL, PMEL, FAM167B, SYPL2, RETREG3, PDE7A, HOXC12, ST7L, ADAM11, STXBP3, ATOH8, ARHGAP27, FBXO41, PRKRIP1, H3C14, AMHR2, H1-5, PPDPFL, TSSK3, ARL4D, RALYL, KLF6, FAM185A, DPYD, ZMYM1, ZMYM4, BTG1, TMEM139, RLIG1, COPS5, COL8A2, AKIRIN1, NRAS, SPMIP9, EMX1, NEGR1, MPLKIP, CD69, UBE2NL, RBMXL1, PTPRU, KICS2, SERPINE1, ADCY1, H2BC21, PNRC2, CREB3L2, STK3, LRRTM4, UNC50, HSD17B8, TCAP, TRPS1, UTP11, RAMP3, RXRB, DBF4B, TEX261, HLA-C, TOP2A, H3-5, ZNF684, PDK2, KANK4, CLCC1, TBC1D30, GGCT, LRRC8B, SYDE2, F3, BCL10, ODF2L, MGST3, ZFP69B, LAMTOR5, KRT72, TRA2A, EBNA1BP2, KRTAP3-3, EIF2B3, PXYLP1, FAM50B, CD207, PRMT6, DTX2, SNIP1, SCRN1, MACC1, CALML3, KRR1, RPL27, HMGB4, TPTE, RXYLT1, RPA2, PLA2G5, SRSF1, DDX56, MEOX2, LYPD3, H4C12, KLF17, TNF, MCL1, CLXN, LTA, CCT7, LRRC37A2, PMCH, LSM2, HOXC9, RAB21, H3C12, NR1D1, ARL5C, NCKAP1L, INHBA, MSH4, CNOT2, GEMIN6, PALMD, TRHDE, SAXO6, TRIT1, PAWR, PSMB3, PLPPR5, MMD, MDM2, RMND5A, PRPS1L1, TMEM125, DCDC2B, SESN2, CYREN, HCRTR1, HDAC5, KCND3, FHL3, BARHL2, SLC35A3, MICALL2, APOM, YWHAZ, CIMAP3, ALG10, XPOT, HOXC5, CALCOCO1, SVIL, CAPZA1, PRPF38A, CASTOR2, SMARCE1, WDR46, SKIC2, GSTM2, ACTR2, PYROXD1, STK17A, ZSWIM5, H3-3B, RPS27A, CEPT1, MRPL53, RPAP2, H2BC13, SOAT2, PSMD3, PDZRN4, ZMYND12, TIMCC, COPS8, SERBP1, ESYT1, NACAD, WDR47, ATP5F1B, ERMAP, U2AF1L4, H2BC11, TOB1, POLM, SARNP, NELFE, GFAP, SOCS7, CCER1, TMSB10, MPC2, CCN1, MYL7, GADD45A, GRID2IP, MRPS12, G6PC3, KTI12, TYW2, C1GALT1, EXO5, TARBP2, LRRC46, MIA, CCL3L1, FAM229A, TRAPPC3, ORC1, PHF1, CTBS, HOXB7, EPS8, CASC3, TRIQK, KCNA10, H3C4, PSMC3IP, MUTYH, TNS2, OR6C68, ORMDL2, MTHFD2, RPS18, IFNG, B3GNT2, ZBTB39, AIF1, CLEC4F, S100PBP, ZNF322, ZBTB10, RPF1, RING1, ASB3, NPVF, ARHGAP29, ZBTB8A, ITGB7, MGST2, UROD, TPH2, PLA2G2A, IL6, H3C8, HLA-DOB, ZNF654, SNAPC5, H2AC7, HNRNPA3, SH3GLB1, EXOC6B, KAT7, PRR13, ITPRIPL1, PPP3R1, PPY, BCL11A, MRPS15, NHLH2, CNN3, MYCL, SPDYE6, RNF19B, PLK3, HECW2, DNASE2B, PLPPR4, HECW1, SLC39A5, ATXN7L3, GNG5, BTF3L4, DNAAF19, ARL4C, ZBTB20, HSD17B6, RARG, C4B_2, TLX2, ACTB, AP4B1, ATP6V0A1, KIR2DL3, LURAP1, IKZF1, GMFG, SLC44A3, STAC2, MYC, DCLRE1B, HPDL, RNF103, PABPC4, CCL1, PPP1R9B, YTHDF3, ALG10B, PLEKHM1, HOXB4, POLR1H, MYL6B, CCL13, NFE2, STH, USP42, KRTAP3-1, ZC3H10, TMEM92, CLCA1, ATF7, ARL4A, ETV6, H2AZ2, ITGB1, ECHDC2, ORAI2, KCNMB4, STK36, BHLHE41, PKP2, H2BC5, HFE, PPM1H, DLX5, JUP, LGALS1, C2orf42, LRP12, DDAH2, WASHC3, ATP6V1F, PTGFR, EFCAB7, FOXQ1, KIFC1, ERGIC2, FRS2, TRIM33, PHC2, UQCRB, CCDC71L, LRRC10, CFAP97D1, PPT2, H2AC21, SLC38A2, NEUROD6, SRSF11, PYY, RND3, SNAPIN, PUM1, BTN2A2, CCDC43, TESK2, MREG, SLC35B3, EYA3, KLHL42, EVA1B, CACNA1G, FAAH, HELB, DNAJB9, PCBP2, RNFT1, TNXB, SLC6A15, GDF11, INO80B, KRTAP29-1, GUCY2C, YARS1, CCL2, PTGER3, NCALD, MPP2, TADA2A, LY6G6D, H2BC12, ACSF2, DPH5, SLC1A4, NXPH3, PRADC1, CCT2, RTKN, RPL37A, DNAI3, GTSF1, MED11, SVOPL, CDC7, COL9A2, H2BC18, PPP1R8, SDR9C7, SMYD5, UNCX, CYB5R5, CYP27A1, CCL8, ITGA5, OSBPL3, SDF2L1, MTF2, RUNDC3A, PIP4K2B, MMACHC, SP1, TCEANC2, DCAF5, PRR15L, OSCP1, OPRD1, AIM2, SOSTDC1, ISLR2, FASTKD4, GLI1, ZNF750, USP17L10, SFPQ, GLIPR1, REP15, FSBP, COA7, KRT12, SNRPG, NSF, ZC3H15, POLR1F, SP2, DAGLB, TRIM10, TYW3, SUMF2, RBIS, H4C11, KRT10, MMP19, SPAG17, LRATD2, P3H4, PRAC2, HOXA1, KRT26, ZNF652, STAT5B, TMEM17, SLFNL1, DOCK7, ZNF326, GCK, C12orf56, RAP1A, SIKE1, SSBP3, NACA2, RPS9, CLCA2, SEC22B, RAP1B, SYNC, PSORS1C2, ATXN7L2, IRAK3, HSD17B1, RNPC3, CSAD, MYF6, LYZ, VWC2, PAIP2B, FAM234B, KRT40, ABCA4, PHKG1, INHBC, HMGN1, GJD3, NAV3, H4C4, SOX17, TACR1, PIGK, USP15, MARCKSL1, ODAD4, TBK1, H2BC14, GRB10, LSM10, EEIG2, BLVRA, ASPH, SKAP1, TM2D1, LST1, HOXA7, HOOK1, CCR7, ETFRF1, LBX2, CSF3, ZZZ3, H4C2, EVI5, EME1, PHB1, H2AC11, ATF6B, RHBDL2, GALNT4, POTEA, RGL2, IGF2BP3, CYP4A11, STARD3, TMEM59, NEMP1, HNRNPA2B1, SNF8, CLIC4, PTGS2, ATP2B1, MCM7, ERBB3, OSBPL9, PPFIA2, VARS1, EIF3E, TMEM35B, C1orf122, CPNE8, FAM110B, GPBP1L1, RNF181, CRYZ, MRPS24, TMEM200B, CBX1, ATF7IP, KRT1, CSDE1, RABGGTB, LILRB3, TMEM167B, BSDC1, SGCA, HROB, WIF1, MTURN, TMEM54, ESPL1, CHAD, LDLRAD1, L1TD1, H3C10, TET3, HEYL, CACNB1, SNRPD2, TMEM184A, SLC35E3, STX12, CDC14A, PROK1, SYF2, MAP3K12, TRIM73, KRCC1, LY6G5B, SOX4, SEC61G, HOXC6, BEND5, RBAK-RBAKDN, IGFBP1, TSPAN19, ANKRD40CL, ELMOD3, HSPB9, VWA7, WIPF1, OR11H12, LACRT, APOF, KLF10, IER3, LRRC42, KAT2A, USP39, CYP27B1, RETSAT, SLC35B1, STRIP1, CDK2, HLA-B, SLC71A1, RAB1A, STYK1, DNAJC7, PNO1, ATP23, TRIM62, LRP6, PTPN22, DDC, PEF1, VCAM1, PCBP1, DQX1, PRPF38B, SYT10, NPFF, HSPA1L, FERD3L, DCAKD, TCN2, DCTN1, HOXC13, KRT6C, VPS13B, RERG, DAB1, POPDC2, COXFA4L2, MCOLN2, AKR1A1, NAGS, TMTC2, DNALI1, PSRC1, NFYC, DYNLT5, COPZ2, CCDC142, SLC30A8, MECR, CYP4Z1, ETV4, TOE1, ERLEC1, ZNRF2, GLIPR1L1, PAG1, CTNNA2, FIGLA, EXOC8, PHLDA1, C1orf216, MUCL1, LLPH, FIGNL1, ZBTB8B, ABCC3, DGUOK, RPL6, OR6C3, LUC7L3, OR10A7, ACADM, TAF12, TMEM65, LYZL2, HIPK1, KCNC2, DR1, GLIPR1L2, SUPT4H1, ALKAL1, CHAC2, USP24, CHIA, STXBP4, LY6G5C, C7orf57, DLX3, PDE4DIP, KHDRBS1, MRPL32, SUOX, OR9K2, ID2, H2AC16, GDF6, GAPDH, FABP1, CDKN2C, DNAJC6, HOXB3, PHOSPHO1, FOXD3, KRT6B, EDEM3, METTL1, ITGB8, RB1CC1, ZC3HC1, OCM, KRTAP3-2, FAM117A, AHDC1, PRAMEF5, MYCBPAP, KRAS, PTBP2, PSMB8, SOX14, CYP21A2, IL22, EVA1A, H3C1, POLE4, HNRNPA1, HK2, TMT1B, TUBA1C, KRT71, PEX2, C2orf78, PFDN5, PTPRB, CSF1, CDK4, THNSL2, ZNF691, HMGA2, SAMD14, ALG14, USP1, MAP3K8, APOC1, DUSP6, KIR2DL1, ST6GALNAC5, SH2D6, HEXIM2, LEMD3, GSTT1, ARL6IP6, CHMP3, TMED4, H4C5, GPR61, SLC44A4, RSPH10B2, NDUFS5, C1orf141, PLXDC1, SNX11, CPM, SPRYD4, AMY1A, CCDC18, SLC25A24, ERBB2, NFE2L3, ZC3H6, NME1-NME2, RSPO1, OSBPL7, ACKR5, MBLAC1, NT5C3A, BAZ2A, PRAMEF11, FAM90A1, H2AC14, ZSCAN20, HOXA10, AMY2B, ANKRD53, IGFBP4, HOXA5, SRGAP1, C12orf57, GHDC, CDK6, WDR33, PPIAL4G, IGFBP6, MRPS14, TMCO2, ANKRD34A, COXFA4, LCK, CD8B, BEST3, CAND1, CDC27, DNAJB4, POU3F1, WNT3, ACLY, NUP107, NOTO, ITGB3BP, ATP6V1B1, NAGK, BAGE, RBM24, OLFML3, C6orf47, C1orf50, VAT1, PSMG3, MRPL35, NTNG1, TMEM169, CAP1, KCNA3, GPANK1, VTCN1, NGFR, STAT6, YRDC, LMO4, FPGT, KNCN, PLCD3, YBX1, BET1, THSD7A, EPHA10, MMP16, SERTAD2, ZDHHC17, RBAK, ELFN1, H2BC17, KRT73, MPL, YIPF1, H2BC15, FKBPL, PNPO, PURB, CD300LG, TBC1D15, RAB3B, SNRNP27, KRT14, ANGPT1, KRT5, OSR2, GPR179, NPY, FPGT-TNNI3K, BAG6, H3C2, RADIL, HLA-DQA1, ZCRB1, VAMP5, GPSM3, NRSN1, RAVER2, GPR3, NFE2L1, UBTF, IKZF4, RDH5, AGO3, MOB3C, TMCO1, PHACTR4, EFCAB14, RPL19, GTF2B, MAST2, TMEM50A, TMEM39B, HNMT, H2AC12, LTB, GPR84, BIRC2, DCAF4L2, KDM3A, ANKRD40, MANEAL, MRPL10, MED18, TMUB2, HLA-DMA, TSPAN11, YEATS4, CD63, CDC20, PTGES3, MYO1A, GMCL1, HOXB8, MGAT4A, ADAP1, IGF2BP1, NAP1L1, CEP170, SLC38A11, CLEC2D, CLIC1, ARL17A, IL23A, AMIGO1, MRPL37, SPMIP7, TRPA1, GNL2, AK5, FOSB, ALG6, COA1, EGR4, WDFY1, ATP6V1G2, ZFP69, MDC1, PRAC1, FNDC7, ATP5MC3, ZNF267, MED29, GLCCI1, CDKN1B, FOXK1, TRPM8, SRCIN1, DNAH6, CAPG, STAT2, RAB5C, PNKD, AFTPH, ELAVL4, CAMK2B, ZMIZ2, KRT24, POU3F2, TIE1, KRT6A, ZNF385A, WNT2B, HCRT, ZC3H12A, FBXL20, LRRC37A, RPS20, ITGA3, PIK3R3, STAT3, SMIM19, NT5C3B, KLHL11, PDCL3, POC1B-GALNT4, CCDC17, STAMBP, RCC1, SYT1, TAC3, AHCYL1, EHMT2, NAB1, RSBN1, SIX2, ELAPOR1, EIF4B, POC1B, PSMA5, GNAI3, MANSC1, MON2, JUN, PMS2, PPIH, LRRC40, TSFM, HLA-DQA2, HPCAL4, ITGA7, CELSR2, RPS8, ANAPC10, PA2G4, SNX7, MFSD2A, OR6C75, H2AJ, MYSM1

Column: NIHMS2120882-supplement-5.xlsx-Sheet1-Provisional_baseline-associated_SMGs
Genes (121): MAGI3, B3GALNT2, PDYN, PLCB3, GRM8, ZNF705G, STC2, SPAG7, VPS72, SCN5A, IPO11, GRIA1, SCGB1D4, OR5AK2, SLN, SCN3B, EBF1, TOX2, DNMT3L, HNRNPA0, CYP4A11, CSRP2, CLIC3, GFRAL, FBXO24, SNTG1, LYPD6, PATL1, PSG11, TNFRSF4, GKN1, CDKN2A, TMEM69, BCDIN3D, FBXL22, TMCO2, LIPI, PLSCR2, SPP2, ADCK1, DNPEP, FGF19, ANXA6, SPANXN1, RASL10A, PON1, TRIM77, SLC14A2, SACK1B, MYH15, C1orf159, FNDC5, FBLN5, OR5AP2, TP53, FAM3D, CHKA, TMPRSS5, NPVF, CAMK4, SYCP1, PTPRC, LCE3B, NANOG, OR5H15, RAC1, CPNE4, CCL18, OR51B5, HIGD1A, OTX2, KPRP, KHDC1L, SOAT2, ARHGEF38, NRAS, ULBP3, PLK4, SLC8A2, BEND6, NME5, HES3, GALNT8, FGF21, IL7, PCSK1, NDST4, ANKRD45, IL1A, PLA2G5, ACSM1, ST6GAL2, PNOC, WFDC12, GCG, MRO, CACNB4, MORC1, MYF5, PRDM8, PDP2, DEFB1, GUCA2B, HPGD, EPN2, TM4SF19, CCDC3, FBXO42, ANO2, OR7E24, TNFSF8, HCRTR2, FAM181A, SCRT1, IP6K3, SPANXC, TM4SF5, BRAF, SYNGR3, THSD7B, IL13

Column: NIHMS2120882-supplement-5.xlsx-Sheet1-Provisional_DP-associated_SMGs
Genes (94): LACRT, MRO, LYPD6, JAK2, PRR23C, GCG, CDKN2A, MYL7, SPANXN1, GRAMD1C, C12orf76, IL1A, PGLYRP1, MBD3L3, GFRAL, SPAG7, CDS1, PSENEN, THSD7B, NPVF, TCF23, PLK4, FGF21, SLC22A9, RBP4, OR5AP2, EIF3B, TM4SF19, SYNGR3, KHDC1L, TMCO2, ANKS1A, SCRT1, KSR1, FNDC5, EBF1, LGSN, RAP1B, PSMA4, LDAF1, OR5AK2, PPP2CB, PRH2, CD164L2, CELA3A, DEFB1, ADM, MYH15, TM4SF5, PRKCQ, SNRNP200, CLIC3, CACNB4, UBA3, B2M, PLCB3, UCHL5, NANOG, PSG4, TRAPPC6B, CHGB, SLC8A2, PRDM8, SPP2, CCL18, HES3, BDKRB2, CRYGA, FBXO24, NRAS, RP1, ASF1A, FBXL22, B3GALNT2, TNFRSF4, PRAMEF1, BMP5, LIPI, STK3, ULBP3, RASL10A, GUCA2B, C1orf159, NME5, ANKRD45, IL13, BRAF, KPRP, TP53, RAC1, CNST, CDA, PLSCR2, TMEM69

Column: NIHMS2120882-supplement-7.xlsx-Sheet1-Correlation_analysis_of_CNV_and_non-synonymously_mutated_genes_in_DP_tumors
Genes (27): DNASE1L2, APAF1, B2M, FAS, TRAF3, TAPBP, DFFB, TBK1, TAP2, IFNGR2, STAT3, BAD, MCL1, BAX, TP53, PPP6C, JAK2, TAP1, TNFRSF1A, BNIP3L, PSMB8, CASP9, BIRC2, DAPK3, GSDMC, DAXX, IFNA16

Column: NIHMS2120882-supplement-7.xlsx-Sheet1-Unnamed_1
Genes (26): IFNA16, TNFRSF1A, IFNGR2, TBK1, TAPBP, DAXX, B2M, TP53, DFFB, MCL1, TRAF3, BAX, DNASE1L2, BIRC2, APAF1, BAD, PSMB8, CASP9, TAP2, TAP1, STAT3, PPP6C, GSDMC, FAS, BNIP3L, DAPK3

Column: NIHMS2120882-supplement-8.xlsx-Sheet1-scWGS_analysis_of_the_M486_AR_model_AR-specific_or_-enriched_CNV_genes_involved_in_apoptosis_immune_regulation_and_or_known_ICI_resistance_pathways
Genes (640): CASP12, TP53, ARRB1, CCL24, BIRC3, EDA2R, CRP, BEX3, STEAP3, AEN, PTTG1IP, APLF, IL40, BTN3A1, TIRAP, C1RL, CASP8AP2, IGF2R, SLC20A1, NFAT5, RBCK1, CCR6, PPP1CA, STAT1, TNFRSF10B, CD84, IL10, ICOSLG, GNG4, FASTK, IFNGR1, GNG11, AIM2, CAV1, GRB2, DDIAS, SPI1, LYN, ROCK2, ATM, METTL21C, BIRC5, IL17F, CD40, SERPINE1, CXCR5, PIK3CG, WAS, SAT1, INHBB, EIF5A, MUC1, S100A9, SERPING1, IL1R1, RC3H1, ZCCHC3, CRACR2A, SHH, PYCARD, CGAS, MLH1, ARID5A, AIRE, TMC8, NFKBIZ, SUSD4, LY9, SAMSN1, TNFSF13, BMX, RFX5, FCER1G, WWOX, SLC3A2, NR4A2, OTUB1, KLRK1, IL18R1, INPP5D, FCRL4, NONO, GNGT1, PAG1, FOXP3, OPA1, CD1D, TNFSF4, PLCB2, P4HB, IL12A, NEDD9, CASP8, TNFSF12, GSK3B, GSR, CTSH, SLC25A5, MSH2, GATA4, NFE2L2, CR2, C1S, ADAM17, LAX1, ZNFX1, EYA4, PTGS2, FDXR, IL20RA, RB1CC1, SIN3A, MCL1, TUBA4A, HSP90AB1, SCG2, HIPK2, CD48, IL17A, HPRT1, IL19, GCLC, BIRC2, STK4, TIAM1, CCL20, HMGB1, MR1, RIF1, MNT, CREBBP, NFYA, TNFSF13B, SATB1, MMP2, NTRK1, PDK2, CD69, DEDD, ADA, TIMP1, IKBKG, MAGED1, DEPTOR, ZNF205, AIFM1, CXCR4, SH2D1B, HGF, ZAP70, ACTG1, MLLT11, SERINC3, S100A8, BGN, RETSAT, NOX1, CD40LG, PPARD, MYC, ADCY7, PRKCA, EML4, FIS1, BATF2, DPF2, TMEM14A, CTSZ, RPS6KB1, LOXL3, ZC3HC1, KLRC4, MAZ, BAD, OTUD7B, BTG2, SOD2, RASGRP1, RPS7, CDKN1B, RHOT2, CLEC4D, AVP, AKT3, IL33R, ITPR3, UBB, CCR4, USP28, HIC1, PLCB3, MNDA, CEBPB, INCA1, PPP2R5B, B2M, NOL3, EYA2, PLAT, CTSS, ITGAV, PML, TP53AIP1, TMBIM1, ZNF385B, XCL1, ACVR1, LIG4, ALK, TNFRSF13B, SCN2A, PTPN1, UNC13D, RIPK2, CSNK2A1, TNFSF18, CTSW, RASGRP2, SRC, IL1A, FYN, MAVS, PLCB4, STK3, PPP2R1B, TMEM102, IFNGR2, EXOSC6, BNIP3L, BRCA2, POU4F1, BTG3, HSPD1, GRK7, BCL2L11, GNB4, TBX21, TLR8, KMT5B, ITGAM, ZBP1, NFKBIE, CYBB, TRAT1, ACKR3, PLCG1, MAPK13, BATF3, CLCF1, HCK, BMP2, PLA2G4A, CCL17, APP, FOXO3, CD247, PRKCB, CDIP1, CD27, PSPC1, NDUFS3, MARCHF7, GSS, SST, NOG, DDX3X, IL1B, RIPK1, PARL, PRDM1, KLRC1, RAF1, FGFR1, PAXIP1, STX4, BMF, CREB3L1, TAP1, PTPRC, STK24, CTSC, CYP1B1, PRKCD, EGR3, AGTR2, BTN3A3, BCAP31, PRKN, SRPX, XRCC5, GPR183, SLC11A1, ZP3, CD5, TP53BP1, ATP2A3, CD7, DDX47, CTSB, GATA1, PHLDA3, ERN2, CD4, GNG13, KLRC2, RSAD2, UACA, RRM2B, RB1, HERPUD1, EOMES, SHLD1, GNG3, SLAMF1, PPP3CC, ADCY3, IL7, TNFRSF10C, CAPN2, EIF2AK3, RAB27A, SOS1, TFRC, RPS3, EYA1, CTSK, LTBR, TAP2, TRADD, STRADB, PLSCR3, CXCR2, PIK3R6, MAP1LC3B, PLCG2, SEMA4A, RAP1GAP2, FHIT, CYLD, RNASEL, CD1C, TGFB2, C4BPA, PIK3CA, DIDO1, SELENOS, CD3G, IRF4, MAP1LC3A, CSNK2A2, FASLG, RPL26, FCAMR, PLCB1, DAPK2, TRIB3, CADM1, KLHL6, NCK2, CCAR2, SNAI1, PYHIN1, IL4R, MAPK14, CDKN1A, BCLAF1, CTTN, CASP10, APCS, NBN, MMP9, TUBA3C, THEMIS, DAP3, YAP1, SLC40A1, SMAD3, CLU, G0S2, ADCY9, CFLAR, MAP3K5, CD3D, BCL2L1, EPO, CD6, C1QBP, FLCN, CR1L, POLB, LPCAT3, RHOB, NOD2, F2, EIF2AK4, CCND2, GNB3, E2F1, DNAJC3, PDPK1, CLEC10A, SKAP1, FEM1B, AGT, PAK2, MAP3K7, IL6R, RNF168, ARL6IP5, DDX5, EMP1, NFATC3, PSEN2, PLAGL2, CD1B, C4BPB, TP63, SCRT2, CUL4A, XCL2, FTH1, HSPA8, TNFRSF12A, PRNP, ITM2C, TNFSF10, PHIP, CASP2, FOXJ1, CDC25B, ARG1, BAK1, GSTP1, BTK, MAP3K3, SP100, PAK3, PERP, PQBP1, PARP1, PDX1, PSMD10, MAEL, ARRB2, IFI16, SIAH1, SELENOK, RFXAP, DAPL1, NFATC2, IL18, ISG20, SOCS5, CCND1, GRK1, KLRD1, BCL2L10, TFEB, ACSL4, LAG3, BTN3A2, IVNS1ABP, HIP1, MAP2K5, PTGIS, CD46, TLR9, NGFR, RELA, CLEC7A, BCL2A1, BIRC6, MAPK8IP1, VDAC3, GNGT2, CCL26, CSK, DNAJC10, MADD, PRKRA, CLEC4C, RNF8, SKIL, TOMM70, CHAC1, NLRC4, RORA, JAM3, SLC39A14, JAG1, HTRA2, MAGEA3, CCNA1, ERN1, EMP2, RAC3, AZGP1, TIMP2, TNFRSF10A, NKX3-1, BRAF, TRAF7, SYVN1, RBM14, TRAP1, CD55, PTK2B, C1R, ADCY8, SIPA1, FEZ1, THBS1, GABARAP, SAT2, PELI3, CD160, SLA2, STX7, FADD, TNFRSF17, CD1A, LIME1, ATF3, GNAI1, MAPK7, ATF2, CXCR1, GUCY2D, CUL1, ENO2, MAP1LC3C, CD244, TRAF3IP2, HSPB1, DENND1B, PAK1, PPP3R1, ARMC10, KLRC3, LAT2, EXO1, VNN1, RPS27L, ALOX15, HLX, ADORA1, PAK5, SOD1, CTSF, IKBKE, CD79B, PREX1, ITPR1, PCBP1, PDCD10, TMEM109, TREM1, YBX3, SLC35F6, TFE3, ATG7, TAF9B, ARHGEF2, HYOU1, AICDA, PTPMT1, MYBBP1A, CAPN1, LGALS12, RORC, MSH6, RAPGEF4, XIAP, NLRP3, CIB1, GRK2, TREM2, GNB2, TNFAIP3, PEA15, SC5D, SLAMF6, CASP1, PARP4, SNAI2, CRTAM, IL13RA2, RPS6KB2, SH2D1A, CASP4, CASP5, CD3E, BACH2, GNB5, KLRC4-KLRK1, TNFRSF1A, TNFRSF21, PDK1, SLAMF7, TPD52L1, CRK, ITGA6, CIITA, CUL5, NOS3, AR, DUSP10, FGL1, IL21R, BCAR1, CD1E, RAD9A, STYXL1, CD80, LAMP3, SHC1, HFE, LMNA, EEF1E1, CCL22, SHC4, PTPN6, BCL6, PIK3R5, ATG5, CX3CL1, ALCAM, SFRP1, IKBKB, MAP2K6, RFTN1, PTK2, MAP2K1, SEPTIN4, ZSWIM2, BCL2L14, CR1, CXCL16, SASH3, ZBTB7B

Column: NIHMS2120882-supplement-8.xlsx-Sheet1-scWGS_analysis_of_Pt18_tumors_Recurrence-specific_or_-enriched_CNV_genes_involved_in_apoptosis_immune_regulation_and_or_known_ICI_resistance_pathways
Genes (905): CLEC4C, PLA2G6, CD27, TRAF3IP2, AIRE, E2F2, ADCY2, GCLM, CCND1, ADCY6, ZBTB7B, ANKH, MAVS, FASTK, FTMT, SYVN1, THOC1, XCL2, HIP1, PLCB3, RNF168, ATM, PAXIP1, CR2, CREB3L1, GPX4, VDAC2, ATG5, ALCAM, NFKBIZ, FYN, TOMM70, GPR183, IFI27, TNFSF13, TRAP1, CCR2, HMHB1, PRKCZ, CD5, CCR8, DAP, HDAC1, HAVCR2, TMBIM6, PRKDC, PMAIP1, ITPR2, GRK6, RPS3, VNN1, HLX, PPP3CB, GNB1, SRC, IL12A, GSS, DAPK2, HSPA5, MAP3K7, MAD2L2, CCNA1, HTT, FASLG, EPHB2, MAP2K3, LILRB2, CD1B, RNF41, EYA4, ZC3HC1, PXN, GABARAP, NFKBID, TMEM102, PRKCD, DIABLO, CHUK, RAF1, ZBP1, CD209, INHBA, SLAMF7, IKBKB, ADCY1, ANXA6, GNB3, SIAH2, TEC, HIPK1, CSF2RB, HELLS, PRKN, RHOT2, GNG8, LCK, KITLG, CD1D, NBN, CASP7, BCLAF1, IFI16, SFN, BAG3, TARM1, HIF1A, SCRT2, CCAR2, FIGNL1, NFATC2, SHC1, KLHL6, C4BPB, PRR7, LAIR1, PARD3, SIGLEC10, NKX3-1, CD1A, DELE1, GADD45B, TIAM1, CSK, C3, TP53AIP1, BMP4, DIDO1, PARL, KRAS, MAP1LC3B2, MCOLN1, BAG5, PLPPR4, XRCC6, BCL2L12, POLB, PARP2, URI1, GNG11, PRDX2, CD2, ERO1A, MAP2K5, TNFRSF1A, PSEN2, PLAT, ENDOG, EPO, MLH1, TRIAP1, RFXAP, PSME1, DCLRE1C, VTCN1, CRK, CD84, PELI3, TRAF7, PLAUR, LIG4, PHIP, GADD45A, HGF, ZNF683, TNFSF10, GATA3, RACK1, IFNGR1, LTBR, CD3E, PLCB2, TNFSF13B, E2F1, KMT5B, CAPN1, GSTP1, ZP3, TRPM4, DDIT4, MBL2, PSME2, CCR4, CP, MR1, EYA3, MNDA, EIF2AK4, LPCAT3, SFPQ, EXO1, SLC22A13, AKT3, UNG, AGT, GSKIP, IGF1, CD40, KLRD1, COL2A1, MAP1LC3A, TRIB3, ATF4, YBX3, LAMP3, TNFRSF1B, ADGRE1, SPTAN1, S100A8, ADD1, NDFIP1, SST, CTNNB1, CSF2, EOMES, CTH, ACSL6, GUCY2D, MARCHF8, GNGT1, ERAP2, FEZ1, CRIP1, IFNG, RAP1GAP2, RNF125, FXN, YAP1, TREX1, IFI27L1, XCR1, NCKAP1L, HSPA4, CD3G, SAMSN1, IGF2R, ITPRIP, CDC42, IL18, CREBBP, GPX1, GRK7, EMP1, KLRC3, SIRT1, PTTG1IP, GRK1, LILRB5, GNB5, CGAS, CCR1, HINT1, NFATC4, GSK3A, TUBAL3, FADD, CD55, GNG5, SQSTM1, EP300, SSTR3, TRAF6, MTOR, SMAD3, TGFB1, RB1, FAM162A, CTSW, MAPK11, MEF2C, BMP2, CD160, GHITM, RNF19B, EIF5A, SIAH1, APAF1, TUBA3C, NRP1, SOD2, SEMA4A, GPX3, C1R, ARMC10, SIT1, RNASEL, PIK3R6, BTG3, CD79A, BDKRB2, GNAI2, RET, CHAC1, HSP90AA1, GSDME, RELB, ENO1, CLCF1, PCBP2, PPP1CA, RBM14, RAC2, C9, RFXANK, PPP1R13B, CCR3, QRICH1, SHC4, SGPP1, JUN, MYD88, ORAI1, FOXO3, UNC5B, FGF10, FGFR3, ZNFX1, SH2D1B, LAX1, ACAA2, NFKB2, RFX5, C1QBP, NFKBIB, FCRL4, PTPN11, MMP9, PREX1, PLCB4, GSTM1, STK3, STING1, BLOC1S2, SOD1, MYC, HSPA2, SHLD1, CCL26, TNFSF12, CTSH, KLRC1, CCL28, ENO2, TNFRSF10C, PLSCR3, RAB27A, PPP2CA, CCR9, MAP3K5, IL20RA, PYHIN1, KMT5C, MDM2, ETF1, PPT1, WFS1, CUL2, CD86, GNG3, RAG1, GNAI3, IGFBP6, TICAM1, DEDD, FGR, PVR, RC3H2, HYOU1, PTK2, HRK, TCF7L2, CLU, IL6R, PIH1D1, ATP5IF1, GSR, ERCC1, TNFSF4, CEACAM1, NGF, MAP1LC3C, RPL26, CXCL16, MAPK9, FAIM, WNT4, RBCK1, PPIA, APP, MLLT11, TAF9, PLA2G4A, DNM1L, AVP, PIK3CD, DDIAS, HMCES, TXNDC12, HIP1R, HYAL2, SPI1, CRTAM, ZBTB1, HIC1, DFFA, CLEC7A, ADORA1, CD4, CDKN2D, CRACR2A, MGMT, SGPL1, STYXL1, BDNF, EBI3, SLC11A2, CD69, SHH, CD46, BNIP3L, RRM2B, SLAMF1, GDNF, ROCK1, ACSL5, KLRC4-KLRK1, MCL1, STAT6, CLC, CDC25B, TSPO, PIK3R1, KRT18, C1S, TNFAIP3, CAMK4, CTSC, SC5D, LIME1, ITGAM, ZDHHC3, AKT1, NFKBIA, PRDM1, GNG12, RELA, SLC39A14, CD48, CASP4, TGFBR3, BATF, ELMO1, SLA2, HIPK2, CD1E, S100A9, IL23R, P2RX4, KDM1A, ICAM1, FIS1, ICOSLG, CIDEB, ARG2, IL12RB1, TP53BP1, LAT2, DUSP10, SLAMF6, C1RL, USP28, DENND1B, SERPING1, POU4F1, ZNF385A, DPYD, SOS2, CCR5, PDX1, ZNF622, SGMS1, SIPA1, STAT2, CLEC4M, TNFRSF12A, PSEN1, SORT1, ADA, TNFRSF10B, BATF3, TNFRSF10A, CASP5, SLC15A4, PRKACB, CD3D, MAP2K1, TXK, ACVR1B, CLEC4D, ENTPD7, RAD9A, IL19, NME5, G0S2, IL10, BTLA, IFI30, RIPK3, NSD2, RASGRP1, COA8, BCL2L14, DDX47, CDKN1B, PSPC1, IRF1, FGFR1, PDCD4, SAT2, LILRB3, ADCY5, ARL6IP5, PRKD2, SERPINE1, CD44, NRAS, DOCK2, GNG2, TPT1, RAC1, BTG2, PTPRC, BCL2, BCL2L10, C1QA, CD6, GAPT, TMEM161A, CALR, AVPR1A, TP73, NECTIN2, ITK, PIAS4, LUM, IL20RB, FAIM2, NOS3, CD247, PERP, TM2D1, TBK1, TNFSF18, PAK5, CXCL14, VDAC3, MAP2K2, FAF1, CD80, LRRK2, GNG4, PDCD10, PLAGL2, PPP2R1B, CSNK2A1, CTSF, IFNGR2, TERT, TRAT1, C8A, PARK7, NTRK1, HSPB1, PRNP, CTSK, FLCN, OTUB1, ARG1, DCN, TNFRSF13C, EPHA2, IL9, UBB, GNA15, CDK2, CTSZ, C1QB, BAX, FCER1G, BIRC3, AHR, SERINC3, FCAMR, ATG7, PINK1, CRADD, CXCR6, PARP3, CTSS, PARP4, CREB3, TFPT, DYRK2, TPD52L1, THBS1, KLRK1, TUBA1C, INCA1, PTEN, RORC, STX7, FFAR2, MASP2, RFTN1, PIK3R3, SMAD7, PYCARD, FAS, SNW1, IL27RA, VAV1, MYBBP1A, SLC3A2, SENP1, CAV1, MYO1G, SNAI1, C6, GZMB, AICDA, QARS1, LGALS12, XCL1, MAPK8, C1QC, DAPK3, PTGIS, CASP1, OPA1, DNAJC3, ZC3H12A, EYA2, MCOLN2, PTPN2, JAK3, MOAP1, IL4I1, H1-0, RAP1A, DBNL, TNFRSF11A, ALOX15, CR1L, TNFRSF13B, PARP1, BRAF, CASP8AP2, PAWR, RB1CC1, LYN, GRK5, ADCY9, PTPN1, AKT2, MUC1, ERBB3, EGR3, OTUD7B, C7, NANOS3, TMEM117, SIVA1, ERCC6, RNF34, TMEM109, GNAI1, RNF186, CYCS, RIPK2, DAP3, SHISA5, ERAP1, SELENOK, TIRAP, MATR3, ACTB, PPIF, CD244, GNG7, RAP1GAP, PRKACG, ARHGEF2, TYROBP, CRP, RAP1B, LGALS3, ATP2A3, IKBKE, LMNB1, SNAI2, PLCB1, GGCT, GNB4, LILRA6, CD1C, PIK3R5, NDUFS3, UBE4B, BCL2A1, GPER1, CR1, DPF2, GCH1, JAM3, JAG1, DAB2IP, IL7R, PEA15, MAPK7, FOS, RPS27L, AEN, CTTN, GNG13, ADCY4, CLEC4G, CASP12, FEM1B, CX3CR1, RAPGEF3, METTL21C, SIN3A, UACA, ERP29, CCR6, GZMM, AZGP1, BIRC2, BNIP3, TNFRSF14, TGFB2, F2, ATF3, PKN1, BCL2L1, ARRB2, IL6, RTKN2, LGMN, RC3H1, IFI6, C4BPA, IL6ST, IFI27L2, STK11, CEBPB, FCER2, IVNS1ABP, CANX, HSPA8, BIK, PIK3CG, DEPTOR, FBH1, NDUFA13, PPP2R1A, LY9, MELK, CUL1, FHIT, IL4, MAPK8IP1, NCK1, SATB1, EYA1, EXOSC3, NFYB, TNFRSF25, TF, ZCCHC3, NFATC1, CD226, CDIP1, MAEL, MNT, LMNA, PML, CIB1, PHLDA3, NFYC, RASGRP2, STK24, SFRP1, CTNNA1, PAK2, PDCD5, GSN, CUL5, TLR9, C8B, VAV3, PLEKHF1, B2M, HCK, RORA, PDPK1, PPP2R5B, JAK1, BMF, PTPN6, BTNL8, LAG3, MUL1, DDIT3, BRCA2, PAK1, F2R, BCL3, ARRB1, IL23A, APCS, CASP9, BCL2L2, GRK4, CXCL12, TIMM50, LILRA1, CD70, PAG1, CXCR5, GNB2, RHOA, CCND2, SKIL, CD38, MKNK2, MEIS3, PRKACA, CCL25, BACH2, KLRC2, PDCD6, IL12B, PTPMT1, MADD, CUL4A, SELENOS, ITPR1, TICAM2, MAPK12, GRK2, CCL24, CLEC10A, IL3, BBC3, PIK3CB, TUBA1B, PLCG1, PIK3CA, CAPN2, CADM1, LMNB2, EIF2S1, DEDD2, GSK3B, CD74, PPP1R15A, NLRP3, HMGB1, PRELID1, PPP3CC, P2RX7, BATF2, CASP2, CD14, PRKCQ, JMY, BCL6, DFFB, ISG20, FBXO38, TP63, TFRC, SUSD4, ADCY8, PDGFRB, TP53, STK4, PRF1, FTH1, BAD, PIK3R2, MALT1, KLRC4, RPS6KB2, FTL, ZNF205, LILRA2, AIM2, TUBA1A, MSX1, IL7, THEMIS, BCL10, PTK2B, PTGS2
